Paper: PMC9400244
Source: Rummagene, which extracts columns of genes from supplementary tables. Genes are given as human symbols even where the study used another organism, and not in the table's order.

Column: 12014_2022_9369_MOESM4_ESM.xlsx-CONT_VS_CRA-Unnamed_2
Caption: as ICLs (Additional file shows this in more detail—see Additional files 1, 2, 3, **4**)  Additional file 4: Table S4. Differentially expressed proteins after treatment with CRA
Genes (64): TAOK2, CORO7, NFKB1, TMF1, NUP160, KXD1, ADD2, BCAT2, MANBAL, PATJ, ASAP1, EEF1AKMT2, CCDC141, ETNK2, DNAJC17, ASCC2, NDE1, BTD, CXXC1, KCNK5, HAX1, ITGA9, KRT14, ARHGAP5, MRPL28, RCOR1, TATDN1, ACY1, ELP3, ANKRD17, RLIG1, SLU7, FBXW7, RCOR3, MTMR14, NMNAT1, TCIRG1, ZNF614, AFF4, ANKRD62, EHBP1L1, MYL11, ASAH1, DDX42, DMAP1, SHARPIN, TANC1, CFAP43, KIAA1671, CALR, ETFA, PHF19, SYNJ2, SPAG8, CEP55, KRT23, STAT6, FSD1, OXA1L, GTF3C1, C12orf57, PSME4, TEX264, PDLIM4

Column: 12014_2022_9369_MOESM1_ESM.xlsx-protein_Identification-Unnamed_2
Caption: therapeutic targets, such as ICLs (Additional file shows this in more detail—see Additional files **1**)  Additional file 1: Table S1. Quantitative analysis of total proteins by TMT-based proteomics analysis
Genes (1566): PGLS, RABEP2, TMX1, HERC4, LIG1, QDPR, NUMA1, VPS72, ABLIM3, BAP1, PCBP2, PSME3, ACSS2, NUP214, MMP8, OCIAD2, CPSF3, ELL, POLR1A, CWC27, ATP2A2, NCLN, MOCS2, HYPK, ZNF143, RPS25, PHF19, POLR2D, EIF5A, MRPS11, SLC12A7, ETFA, UQCRC2, ASPSCR1, CKAP4, EIF2AK2, CDC73, NEDD8, CS, EIF4G1, RNF114, CTDP1, NDUFA9, TFAP4, PPP1R15A, CYCS, MMRN2, MRPL21, ANKRD62, WDR18, ECE1, RRP1B, THRAP3, TRIM5, APAF1, TRMT10C, DDX56, CEP63, GMPS, EIF3K, NGDN, BRAP, ARL2, NUP42, TRAPPC11, DUSP12, PFDN5, SMAD7, ARID1A, LOC102724023, BNIP2, APRT, SNRPB2, GOT1, SMCHD1, POLD2, C2orf80, CSNK1A1, RNF25, CAD, MGME1, GYG1, ROGDI, FARSB, VPS25, KHSRP, PSMG2, EPHA4, ANP32E, FHL1, TMX3, PHOSPHO2, U2AF2, CD2BP2, MYO5A, POLR2B, PHLDB2, CCNB1, DDX39B, PAFAH1B3, GRIPAP1, MCC, IMPACT, CDK4, NUMB, PUS7L, RPAP1, RPL27, RNPS1, TRAPPC3, RPIA, PNPLA6, STXBP3, BCL9L, EIF2B4, SDHA, MYG1, PUF60, RPS5, SMIM12, CLTA, FBXO4, EIF2A, ACY1, NBAS, FADS1, TXNRD2, PFDN1, SYNJ2, NHERF2, ZFR, GLOD4, STAT6, ETF1, NSA2, ANKZF1, NDUFA3, EMC7, RPLP0, HSPE1-MOB4, UBE2O, NDE1, SMU1, LDHC, GNAI1, PSMA1, NKTR, GOLPH3L, SS18, LSM7, ZNF185, DDAH2, MRPL24, DPYSL2, TMEM38A, SLC29A1, FERMT2, CYRIB, LSS, NPC2, PSME3IP1, RPS15, POLR1G, TJP1, FDXR, MANSC1, PSMF1, CHMP2A, RILP, SUN1, ARHGEF1, MVP, SLC4A1AP, C8orf33, TTF2, SNAP29, HNRNPH1, MRPL9, AAMP, MYO1B, TTC19, MAP2K3, MT-ND4, NAP1L1, DDX10, SSR3, MRPL53, ADD2, KANK1, CDK11A, DST, GTF3C4, CKS2, PSMD9, RIC8A, ATP1B3, PLRG1, ANKRD54, SMARCA4, DPY19L1, YIPF4, NOP2, DDX20, DHX34, GNPNAT1, SLC9A6, TRMT61A, PCDHA13, WDR45B, BTBD1, PLCB4, S100A13, TIA1, CTSD, MICU1, GLYR1, DCK, PPP3CA, CAMSAP1, KIF23, FHL2, KNOP1, FKBP15, NUP107, STX18, C12orf57, USP14, GNAI3, ZNF574, ADARB1, SMYD5, FKTN, CCDC6, CNN2, TRMT112, FH, AGO2, NQO1, CRK, MAP4K4, PRKAR1A, TAX1BP3, CLIP2, CCDC141, MRPS28, MATR3, GTF3C1, TG, SUGP2, CCDC12, PHF5A, ZNF621, PPP2R1B, SAMD11, ALDH3A2, RPL30, JPT2, PIK3R4, FTL, SGPP1, S100A6, PYGB, PPIP5K1, FES, ROCK2, TKFC, DHFR, PGP, MCM6, LYRM7, RPL10, PEX10, NMNAT1, PLEKHA5, TDP1, ELP3, SUMF2, SMYD4, ALDH7A1, C5orf24, COPS5, NDUFS1, GALK2, PLBD2, PMS2, PPP5C, DLG1, PSMD1, TAOK2, SHROOM2, THOC1, JAGN1, CYP20A1, RAB11FIP5, ANXA3, ITPRID2, DDX54, NUP160, RPS9, MICOS13, GCN1, OXA1L, CBL, DDX19B, SYNM, ASB5, CCDC137, POP1, TRIP13, HS1BP3, KALRN, RIOK3, CENPV, RABGGTA, API5, LCE3D, DDX17, NLE1, MRPL13, ERAP1, PJA1, DHX30, ILKAP, GLIPR2, PITPNB, HMGB2, TROAP, MBNL1, FRMD4A, PIGS, GPX1, MGST1, LDHB, AVEN, SPDL1, RPL34, SLC37A3, DDX55, EPB41L5, YJU2B, LANCL1, WBP2, COPZ1, SINHCAF, NELFA, APOBEC3D, DIS3, NDUFA2, RPS19, PPIG, LSM4, SRP54, SOD2, GNA13, LACTB, CHD4, MSRA, BRPF3, TNS1, BICD1, PEG10, EDF1, EPB41L3, MMAB, STEEP1, HACL1, PPA1, VTI1A, MRPL28, PRPF31, SRP9, PCLAF, SRP68, ERBIN, SCRIB, RALY, FLG, PLOD2, BKGD, BRI3, GLO1, BYSL, MNDA, PRRC1, NDUFS3, FUBP1, THOC5, MRPS5, UFM1, LRRFIP1, CCDC59, SPAG9, LRRC37B, RPS28, AGAP3, PARD3, ZC3H14, CEP55, SMG1, NCAPG, NCSTN, ARPC5L, SIRPB1, ZMAT2, RHOC, CLIP1, ZNF597, NRP1, TATDN1, TSLIG3B, MAP4K5, MBD1, ANKRD17, RAC3, ROCK1, SURF1, RLIG1, RCOR3, SNTB2, SSR4, SNX5, TMEM126A, ARL6IP1, ZNF787, NEMF, TTC27, PLD3, PLCD3, LONP1, SFXN1, CRYZ, ECHDC1, SPECC1L, NDRG1, TRMT2A, NLN, RAB10, CTSC, HABP4, NUDC, LYRM2, LTF, ME2, RECQL5, ACAA2, RPL13, KRT5, MKI67, TSLIG2, UXS1, KIF3A, EIF4E2, GLTP, FASTKD4, RAB7A, TGIF2LX, KYNU, MRPS14, ECHS1, TLR7, SDSL, PCMT1, TRAK1, HNRNPC, SLC14A1, MGST3, COA3, NOP14, METAP1, COPS4, CCDC43, NCEH1, DCTN2, IDI1, LIMA1, GOLGA3, SAMD1, DNAJB12, TXNDC9, COX6B1, CNBP, EEF1D, NAPG, DAZAP1, SUCLG1, ALCAM, IFRD1, FAU, TMOD3, UBE2I, TIMM9, C11orf58, AAMDC, ESD, PPP1R7, ATP6V0A1, APEX1, EIF4EBP1, KXD1, APOC3, SLC25A11, RPS13, YWHAQ, RIPK3, RPL22, MYO10, NDUFS5, TTI1, PTPN2, SMC6, INIP, OS9, AGFG1, PPP1R18, RNF40, BTD, FADD, SPAG8, CAV1, RPL18A, METAP2, RETREG3, ITGA2, CD44, CIAPIN1, BAG6, WIPF1, TMEM41A, SDF2, EAF1, SCAF11, ARAP3, NAGK, PTPA, NDUFS8, TOR1AIP1, ARHGEF10, MRPL4, KCNK5, PARN, TCIRG1, PPIB, LOC102724159, PPP1R10, H2AC21, FN1, ZYX, CAPG, SMARCD2, DNAJB6, NFKB1, NR2E3, ACOX1, CBR3, TRIT1, SAE1, SYNPO, DENR, UBE2J2, TMF1, AIP, MSN, GRSF1, PUS3, CAV2, ZPR1, NCK1, PSMB7, CAP2, DNPEP, GOLIM4, NOL3, CACNG6, SRP19, PCYT1A, ACVRL1, RUFY3, CSTF2, SERPINC1, SERPINF2, PAPOLA, RPL37, EXOC8, HMGA2, CHURC1-FNTB, H2AZ2, SAMD9, C18orf21, GALNT10, RPS29, TUBB3, MED8, PGAM5, SMARCE1, UNC50, SRPK2, ESCO2, ASAP1, PSMB2, MDK, USP39, NDUFV2, NDUFS4, DAD1, CCDC80, MT-CYB, POFUT2, XRCC3, USP36, VAV2, ZC2HC1A, DTYMK, NOL4L, EI24, NRGN, CXXC1, SRP14, VDAC2, PABPC4, CORO1B, CPSF4, DNAJC3, CRIM1, FMNL3, MED17, STAU1, AGPAT5, AMOT, GABRA4, SSR1, ATP5MC1, GORASP2, LMO7, SEPTIN11, FERMT1, NIPSNAP1, COPS2, ARGFX, NIN, CD276, OXSR1, HAGH, PSMB3, COXFA4, CTPS1, OGT, HROB, ARID4B, EIF3G, BLTP1, CDC42, GMPPA, ERLIN2, RPL31, RER1, COMT, ADCY3, AP3D1, GSTK1, COX7B, CHD1, JAK1, STAT1, GIT1, UBE2K, ZNF524, PPHLN1, CNOT1, ABHD12, DDRGK1, MRPS7, COX6C, SEH1L, ERC1, EWSR1, PYGL, RPL35, FRG1, DCTN6, ACADSB, DNAJC19, DPYSL5, RACGAP1, PANK3, OVCA2, LMCD1, CIZ1, FRY, SH3GL1, ME3, SMPD1, MTMR14, HNRNPAB, TRIO, NUTF2, BAG5, CCAR1, VASP, CYB5R3, PCM1, SH3BGRL3, AFAP1, OPTN, SEC11A, SPATS2L, HNRNPU, RBM4, EPS15L1, CCDC124, IMP4, KDM2B, TXNDC5, TRIM22, DVL2, COPA, RWDD1, ETNK2, CCDC9, USP47, MAP4, CALD1, TCEA1, PFKL, WIPF2, NADSYN1, ELOC, CTCF, PRPS1, ALDH16A1, FAH, UBE2E2, SMPD4, PHACTR2, KLC1, MAST4, IQCJ-SCHIP1, SNX9, PSMD11, NDUFA5, TIPE3, ALG9, RPS3A, GSDMD, LIMD1, KPNA6, MCU, NNMT, SMARCA1, ETHE1, KRT23, HNRNPM, CCPG1, NDUFA6, PAICS, PRDX5, SQSTM1, PIN4, FAM114A2, MAP3K11, APOBEC3A, RPAP3, AATF, CFL1, EIF3M, NRG1, TONSL, FBL, RPL21, CAPNS1, ZNF175, NONO, HP1BP3, FCHSD1, RBP3, WLS, AARS1, SUCLG2, PCBP1, HDHD2, GAA, ECSIT, RAB1B, RBM28, RPL27A, NDUFA10, BCAP29, IFT27, CRP, PHC3, RPS11, ARMC6, KDM2A, HNRNPLL, IDH1, RANBP1, GNG12, SLC7A11, TMED7, RCC2, RPS15A, MPRIP, RPP38, PSMA8, MME, ACAA1, CINP, UBAP2L, STUB1, PIK3C2A, THUMPD3, BAZ2A, POP4, NUDCD2, RRP8, LGALS1, GNPDA1, PLEKHG5, KLHDC10, TEK, ILF2, CDC16, RPS12, RPSA, PTMS, NMT1, APP, MID1, DDB2, NARS1, CMTR1, UNKL, EIF4E1B, HBB, NUDT9, RPL12, SDHAF2, MTERF4, RCOR1, CEP170, PIR, PPP1CC, SOS1, ATP9A, EEF1E1, PUM2, COG1, RELA, GPATCH4, PUS1, RPS10, SRP72, PRPSAP1, VPS26A, TSG101, TEX264, LENG8, SRFBP1, CDC20, RPL36, CDC42EP1, TFAM, MTDH, HBA2, GNAS, MTPN, IRF2BP2, ACIN1, DNAJC17, MGAT2, GALNT7, CRAT, HK2, PIEZO1, PSMB9, AAAS, DSP, P4HA2, UBE2C, DFFA, SMIM14, AKT1S1, CWC22, ATXN3, NIPSNAP3B, SLC25A19, PLS3, ARK2N, INCENP, UTP15, COPG2, CSNK2A1, POLR2K, ARHGDIA, ATRIP, RGS10, EFEMP1, IDH3B, RAB8B, PLCB3, ITPR2, NUDT5, LRRC40, GNAQ, PPP4R3A, YY1, NVL, RAB34, PFKM, SHARPIN, TOMM7, AHCY, PPP2CA, SYNGR2, CBLL1, TUSC1, GSPT1, ABCF1, DDX27, CAMK2D, SNX3, RPL38, PNISR, MED15, ACTN4, DSN1, CLPTM1, SP3, FMR1, LY6K, MTX2, SETD7, SP100, RALB, CDCA3, TOP2B, CFL2, ITGB4, TRAPPC5, TRADD, GTF2H2C, REEP6, SCRN2, TARBP2, RPF2, AK3, TP53, UBLCP1, ICAM2, HLTF, REPS1, HAX1, U2SURP, PPT1, DDOST, RPE, JUNB, OTUB1, POLR1C, PRR5, WDR36, XPO4, ZNF511, HSPA8, ACTR10, ITGA6, NNT, KRT1, SNX31, TBL1XR1, TMCO1, MRPL45, DAP3, PSMA6, PSMD10, MRPS35, H1-10, NDUFS6, SCARB2, PRKCA, RPL7, UTY, LETM1, MFAP1, GOLGB1, BIN3, RB1, MRPL48, NXF1, BCL10, UBC, RAPGEF1, NDUFB10, CBFB, ATP5PB, MAGED2, MAP7D3, TPM4, NOP53, PSMD12, YWHAB, NUP85, MRRF, SEC61B, GSS, ATF2, CRKL, EIF4G2, RAB14, DIAPH2, DMAP1, DCUN1D1, MOB1B, NOL6, AFF4, SLU7, TUSC3, CHTOP, TANK, THOC2, STARD7, PDCD6IP, DTX3, UBE2H, NIP7, TBC1D9B, MRPL17, SH2B3, DUT, DCTN1, TPH2, PPP2R2A, CNOT2, ADNP, SAP18, ABCC1, FTO, DMXL2, CFDP1, HTATSF1, COX5B, ARID1B, DNAJC9, SEC16A, SMAD2, TMED2, NOL8, COL5A1, ARMCX3, PTDSS2, MYADM, ATRX, RRAGA, POLR3C, RCN2, HMGB3, SOD1, STX16, SPRED1, LZIC, ERGIC2, MAD1L1, RPS24, CD2AP, SCPEP1, SORD, ZMYND8, ATAD3A, PTK2, OPA3, RPL19, ACAP2, XTBD1, RPS23, LTBP4, DHRS9, EP400, LYPLA1, REXO2, STX5, ELOB, STIM1, IMMT, FSD1, CD99L2, UPP1, ITGA9, FPGS, EMSY, MBD3, ACADM, KIAA1143, KDM6A, TUFM, ESYT2, OAT, PLXND1, MB, SASH1, PRPSAP2, TPR, PRKAR2B, TOPBP1, IGSF9, SDCBP, COL8A2, ZBTB35, YWHAZ, SNRPC, TCOF1, EIF5B, EMG1, VPS16, SLC6A6, DCTN3, CGGBP1, IQGAP1, SLC25A22, TOP1, ZC3H4, CIAO2B, ISG15, NUCLEOLIN, NUP155, LAMA4, CDK5RAP3, NAV3, MYO6, GTPBP4, KIF15, YARS2, PHYH, NFKBIL1, DDX21, CHRAC1, UBR5, PSME4, PNO1, NR2F1, GOLGA4, NME4, PDE4D, PARK7, DEK, SIN3A, DTD1, TSEN15, RCC1, EIF5, IVD, FABP5, GGA3, ANLN, MLH1, PRMT1, NFRKB, CFAP43, RAVER1, EEF1AKMT2, TRAP1, NFIC, RAB9A, ABI2, CRYBG3, ACTN1, RPS8, PDLIM4, MRPL15, MXRA7, RARS1, ERH, ARL6IP4, TIPRL, LSM14A, ADSL, RBM15, TSPO, TACC3, GPI, PPP6R3, MIX23, TFG, ARGLU1, OSBPL8, STOML2, IKBKG, ASAH1, RTN4, TRAPPC8, WASF2, EML1, BOP1, TPM3, NCOR2, TRMT61B, PROCR, TMEM33, MYCBP, RPL23A, CPSF7, ACLY, NAPA, COX7A2, PRDX4, CNN3, ARHGAP12, LIG4, CPNE3, RPS20, RBMY1A1, IARS1, ZFX, CDK1, KRT14, NOC4L, NUP62, UTP4, IDE, CD63, CCDC93, ZFP36L1, ARFGAP2, TBL3, HNRNPR, CBX8, HACD3, SYNE1, CDH5, ARF5, UBE2V1, L3MBTL1, NDUFB3, RFC2, PCNA, ADPRHL1, CYP2J2, UBE2E1, SMARCC1, GTF2H1, MORF4L2, RILPL1, SFXN3, KIFBP, TIMM10B, PDIA3, BAG4, SLC39A1, HCLS1, UBTF, MYL6, FBXW7, NOP16, OSBPL7, SRSF2, NIFK, NLRP1, MCM3, RNF213, SLC43A3, EMC2, UACA, CCDC91, SCYL1, LSM3, LSG1, OTUD7A, RIF1, CASP3, VCP, HSPA2, PIP4P1, APOBEC3C, ATP5MG, PCOLCE2, PIP4K2A, DSCAM, INO80, SVIL, OCIAD1, IMPDH2, SPCS2, CUL2, NUCB2, BCDIN3D, ATG7, NACC1, MDH2, SH3BP5, ACAD9, DEGS2, H2AB1, ZNF843, FASN, ARMC8, PLPP2, UQCRC1, PPAN, SPATA1, RNF214, KPTN, MRPL19, PTMA, RPP30, RBM12B, TK1, HMG20B, DMD, EHBP1L1, VAT1, NDUFA7, ASCC2, CANX, NFIA, PTBP1, KATNA1, SRI, RAB35, PRRC2C, ZNF598, MSH2, UQCRFS1, UMPS, GTF2E2, IFIT2, KRT9, CSTF3, LARP4, PAPSS1, SLBP, AK2, EDC3, EPHX2, RPL14, GEMIN5, CC2D1A, WFS1, RPS21, TRA2A, NKAPD1, STING1, PIBF1, XRCC6, FKBP11, EPB41L2, HNRNPA1, SEC24D, CTNND1, UBA5, UNC5C, HSF1, PSMA5, UGDH, PCNP, RAB5B, APBB2, HSPE1, CD151, ATXN10, CORO7, MYH9, FKBP8, COPB2, KLF16, NDUFA13, TMED4, NFS1, DDX39A, RPS26, PSMD14, INF2, RPL9, IKBIP, EIF2B3, ATXN2, ABHD10, PPIH, RPL8, CCNH, RNPEP, PEA15, MECP2, SMURF2, NOAZFP, PATJ, CHMP2B, ADPGK, SEC13, LAMB1, IFT56, RNF10, TIFA, ZBTB20, FLOT2, MED24, ATP1A1, DDX42, RPL28, INPP5B, NOL9, SBDS, SSNA1, CBX3, DDX3X, SUCLA2, CTBP1, GOLGA2, PNPO, ENSA, AMMECR1, MCCC2, NEDD1, LCORL, FKBP7, NRDC, PHGDH, TMUB1, NAA50, POLR2H, RPL17, CLTB, NKRF, MAP1LC3B, VGLL4, ENO2, IRS2, CSRP2, MYL6B, COX7C, BROX, L2HGDH, CLUH, MYL11, RNF185, NAP1L4, AMOTL1, RBM34, RPL13A, RBMS2, HERC1, YWHAG, MAP7D1, ORMDL3, EIF4A2, ZNF205, RPS7, NAGPA, SKP1, PFN2, ALDH1A1, RAB2A, NPC1, RPS27L, COPS6, VDAC3, SSBP1, BPTF, ATP5F1B, ZNF638, LPAR1, CARM1, APPL2, EMC4, ELOVL1, POLDIP2, MCM7, GNB2, RPL32, PEX3, AFDN, NARF, NAGA, RRAS, GTF2I, VPS53, ZFYVE16, GEMIN2, GSTP1, SNRPN, SLC4A2, COG8, RRBP1, PHB1, COX5A, APLP2, FGD4, CASP7, CEP131, EIF2B1, ARHGAP5, TFRC, RDX, TOMM40, RAB3GAP2, SEC31A, RBM26, YME1L1, LAP3, NOPCHAP1, PLG, U2AF1, RBBP7, TANC1, HERC2, MRPS18A, GTF3C3, SCAF4, BCAT2, ZC3H11A, IPO4, KCNQ5, DUSP3, NEK6, RNMT, SLC1A5, CRYZL1, GET4, SLC16A3, LPXN, NUBP1, ARHGAP35, SH3KBP1, ARFGAP1, RUVBL1, YARS1, EHMT1, VIM, CBX1, PSMC1, APC, MANBAL, DYNLL1, ZNF614, RBM6, CCS, TINF2, GABARAP, ARHGAP8, ARRB1, RPRD1B, AMPD2, RAD50, GLMN, KIAA1671, SRSF5, DNM1L, SNRPA1, CALR, POLR1F, ASF1B, JMJD1C, TBCA, DDX1, FAR1, MRM1, GALE, USF2, HIBCH, MYBBP1A, MT-CO2, SSB, MOK, RAC2, RFC4, SRRM1, AK1, ZGRF1, HIBADH

Column: 12014_2022_Article_9369.nxml--Protein
Caption: Six differentially expressed proteins (Table **1**)  The indicators of vascular injuryDNA methyltransferase 1-associated protein 1 (Fragment)KIAA1671POLEPSME4A2MKRT23Electron transfer flavoprotein subunit alpha, mitochondrial (Fragment)Glutamate–cysteine ligase regulatory subunitOXA1LTCIRG1Protein kinase C (EC 2.7.11.13)GCLM GLCLRcDNA FLJ54111, highly similar to SerotransferrinADD2S100A8ASAH1Glutamate–cysteine ligase regulatory subunit (GCS light chain) (Gamma-ECS regulatory subunit) (Gamma-glutamylcysteine synthetase regulatory subunit) (Glutamate–cysteine ligase modifier subunit)PATJCOL8A2Nuclear factor NF-kappa-B p105 subunit (DNA-binding factor KBF1) (EBP-1) (Nuclear factor of kappa light polypeptide gene enhancer in B-cells 1) [Cleaved into: Nuclear factor NF-kappa-B p50 subunit]cysQMTMR14BQ8482_180436SERPIND1 HCF2AHSGNFKB1ANKRD26cDNA FLJ51265, moderately similar to Beta-2-glycoprotein 1 (Beta-2-glycoprotein I)ITGA9RNF115Coiled-coil domain containing 51, isoform CRA_aPAF1 PD2LRP2
Genes (19): POLE, COL8A2, ADD2, PSME4, OXA1L, PATJ, NFKB1, LRP2, MTMR14, KRT23, ITGA9, ASAH1, ANKRD26, KIAA1671, TCIRG1, RNF115, A2M, S100A8, AHSG
